Source: Rummagene, which extracts columns of genes from supplementary tables. Genes are given as human symbols even where the study used another organism, and not in the table's order.

Genes (11): YBX1 TOP2A WNT3A MKI67 APLN FSCN1 CDK1 TUBB6 FZD8 CXCR4 ESM1
Column: thnov15p2680s1.pdf-1-Supplementary_Table_S2_Primers_used_in_this_study

Paper: PMC11898281
